Paper: PMC13317154
Gene lists read by software from the paper's tables and supplementary files (Rummagene). Names were converted to human gene symbols, whatever the organism studied; row order is not kept.

Column: v1.xml-Table_3-Increased_in_Fetal_Death
Genes (5): SRSF6 HAMP LST1 EPHA10 TNC
